Paper: PMC10915952
Gene lists read by software from the paper's tables and supplementary files (Rummagene). Names were converted to human gene symbols, whatever the organism studied; row order is not kept.

Column: WJSC-16-102.nxml-Table_1-Name
Genes (7): BRD4, FOXQ1, LGR6, LECT2, DLX2, CRYAB, KLF14
